Paper: PMC11079127
Source: Rummagene, which extracts columns of genes from supplementary tables. Genes are given as human symbols even where the study used another organism, and not in the table's order.

Column: fpsyt-15-1345159.nxml-Table_2-Genes
Genes (19): CEBPG S100A8 OPTN ISCA1 RPL39 LY96 ATP5MJ YOD1 PSMA6 CKS2 COX7C TMEM256 COX7B RBX1 RPS15A NDUFB3 LEPR TP53RK COXFA4

Column: Table_1.xlsx-Sheet1-Supplementary_Table_1S_List_of_the_95_genes_that_are_jointly_associated_with_markers_of_both_cardiovascular_health_and_depression_with_Bonferroni_adjusted_p-value_0_05
Genes (55): COX7C RPS17 TSLIG1 RPS27 RPL39 COX7B AIDA RPL31 CHD9 CAPZA2 RPS27L PGM2L1 IAH1 RPL7 S100A8 RPL41 KAT2B ATP5MJ UQCRQ KIF20B TP53RK LEPR ZNF613 DBI YOD1 HINT1 PHF5A CAMSAP2 RPL23 PSMA6 ISCA1 COX6C TM2D2 RPS15A RALA COMMD6 OPTN SEC62 TMEM256 COXFA4 NDUFB3 CKS2 CEBPG BIRC2 CGRRF1 RBX1 REXO2 RPS24 TXNDC17 LSM3 ATP5MG LY96 DNM3 CETN3 PFDN5
